Paper: PMC8836216
Gene lists read by software from the paper's tables and supplementary files (Rummagene). Names were converted to human gene symbols, whatever the organism studied; row order is not kept.

Column: ijms-23-01271.nxml--Gene
Caption: which were linked to 18 Tier-1 SNPs, including three that were obtained by imputation (**Table 1**)  Eighteen prioritized candidates for regulatory obesity-risk variants (Tier-1 SNPs) associated with seven SAT-related genes aMAXRXRAKLF4SMAD2POU3F3PRRX2, DLX5RUNX1NFIB
Genes (5): CABLES1, FAM13A, HOXA11, PC, PEMT

Column: ijms-23-01271.nxml--Predicted_TF_Binding
Genes (10): DNTTIP1, EPAS1, GTF2IRD1, RFX7, SMAD3, SOX18, SOX4, ZBTB44, ZNF254, ZNF333

Column: ijms-23-01271.nxml--Type_of_Additional_Statistical_Analysis_That_Predicts_Assocn
Genes (7): KLF4, MAX, NFIB, POU3F3, RUNX1, RXRA, SMAD2
